Gene lists read by software from the paper's tables and supplementary files (Rummagene). Names were converted to human gene symbols, whatever the organism studied; row order is not kept.

Genes (21): ANPEP, ANXA2, ANXA5, ARHGAP35, CTSK, EPHA2, GATA4, GSTP1, HSD11B1, IL1R1, LRP2, MDM2, PPARGC1A, PRKCB, SDC4, SMPD1, TFRC, TGFB2, THRA, TNFRSF1A, UCP2
Column: 1471-2164-14-496.nxml--Name
Caption: genes were then screened for whether they were present in the large network of 3**2**  Gene connectivity ranking informationsymbol geneTNFRSF1ATGFB2MDM2GATA4PPARGC1APRKCBTFRCANXA5ANXA2SDC4LRP2GRLF1GSTP1HSD11B1UCP2THRAANPEPIL1R1EPHA2CTSKSMPD1

Paper: PMC3726361
